Paper: PMC11598348
Source: Rummagene, which extracts columns of genes from supplementary tables. Genes are given as human symbols even where the study used another organism, and not in the table's order.

Column: Table1.docx-0-CGT_1
Genes (12): ATM, CAT, SFXN1, AGT, GCG, OCA2, SERPINA1, CGA, FBN2, FUT1, GGT1, GLYAT

Column: Table1.docx-2-CCA
Genes (6): GCG, GGT1, OCA2, GGCT, DOCK11, TBXT

Column: Table1.docx-3-CGG
Genes (9): OCA2, GGCT, TGM2, TSHZ1, GCG, GGT1, FUT1, FBN2, MPG
